Paper: PMC2924462
Source: Rummagene, which extracts columns of genes from supplementary tables. Genes are given as human symbols even where the study used another organism, and not in the table's order.

Column: v1.xml-Table_2-Gene_Symbol
Genes (13): CCL3, LCN2, FGL2, LTF, HSPA1B, IL1A, THBS1, GZMB, ORM1, ELANE, SULF2, MMP8, RETN
